Paper: PMC10813828
Source: Rummagene, which extracts columns of genes from supplementary tables. Genes are given as human symbols even where the study used another organism, and not in the table's order.

Column: alm-44-3-195.nxml-Table_4-Gene
Genes (17): PDGFB NF1 MET BRAF EGFR ROS1 KRAS RET SMARCB1 FGFR3 ERBB2 PDGFRA FGFR2 IDH1 KIT ALK PIK3CA
